Paper: PMC11079782
Source: Rummagene, which extracts columns of genes from supplementary tables. Genes are given as human symbols even where the study used another organism, and not in the table's order.

Column: fonc-14-1381244.nxml-Table_1-Genes
Genes (5): KRAS, ARID1A, CTNNB1, AKT1, PTEN
